Paper: PMC7972844
Source: Rummagene, which extracts columns of genes from supplementary tables. Genes are given as human symbols even where the study used another organism, and not in the table's order.

Column: CIN2021-5556780.nxml--F
Caption: deviations obtained by optimizing 12 benchmark test functions by five algorithms are shown in **Table 3**  Comparison results on test functionsF1StdF2F3F4F5F6F7F8F9F10F11F12
Genes (10): F12, F3, ATP5PF, F2, F8, F11, F9, F7, F5, F10
